Source: Rummagene, which extracts columns of genes from supplementary tables. Genes are given as human symbols even where the study used another organism, and not in the table's order.

Genes (67): BCL3 CAVIN3 CCND2 CDK6 CXCL10 CXCR5 CYP1B1 DNAJC12 EHD4 EMG1 EPOP FBXO6 FURIN GADD45B GBP4 GBP5 GIMAP7 GIMAP8 GZMH HERC6 ICOS IFI35 IFI44L IFI6 IFITM3 IFNG IL12RB2 IL17F IL18RAP IL7R IPO4 IRF1 KIAA1671 LIF LTA LY6E MCOLN2 MRTO4 MSRB1 MT1G MX1 MYOF NAPSA NOLC1 ODC1 OSM PARP9 PFKM PGAM4 PIM2 PLAGL2 PRG4 RDX RHOU RNF213 RPL29 RPS7 SAMD9L SGK1 SLC27A2 TIMD4 TPR UCK2 WARS1 XAF1 YBX3 ZBED2
Column: NIHMS61570-supplement-supp_table_1.xlsx-GSEA_gene_sets-Ranzani_et_al_Supplementary_Table_1_GSEA_gene_lists_CD4_TH1_and_TH2_specific_genes
Caption: upregulated in CD4+ naïve T cells differentiated in vitro towards TH1 or TH2 types (**Supplementary Table 1**)

Genes (121): ABHD6 ACSS1 AKAP13 APBA3 ARHGAP45 ARL16 ATP6V0A1 ATP6V0A2 AXIN2 BATF3 C12orf57 C1orf162 CD44 CFAP410 CFAP95 CLCN7 CLEC16A CMTM3 COA8 COX19 CREBRF CRTC3 CTNNAL1 CTSL CYTH1 DAZAP2 DDIT3 DEF6 DGKQ DHRS3 DNAJB2 DUSP19 DUSP6 E4F1 EEIG1 EGR1 FBRS FMC1 FOXN3 FRAT2 GABARAPL1 GARRE1 GATA3 GNG8 GNPTG GPR183 HAGH HOMER2 HOXB2 HSPA5 ID2 IFNGR2 INPPL1 ITM2C ITPKB KLF2 KRT1 LAPTM5 LIMA1 LPAR6 LRCH4 MAGT1 MAL MAOA MARCHF6 MARF1 MGST3 MICAL1 MXD4 MYB NAPRT NBPF20 NFIL3 P2RY8 PECAM1 PHLDA1 PIK3IP1 PLA2G4B PRAG1 RAB40C RASAL3 RBM14 RHBDD2 RNF125 RNF44 RPS4Y1 RRS1 S100P SCPEP1 SGSH SGSM2 SHROOM4 SLC12A9 SLC26A6 SLC7A6 SOX8 SPINT2 SPSB3 SRSF5 ST3GAL1 STX5 SUN1 TBL1X TESC TESPA1 TGFBR2 TIMP1 TMC6 TMEM120A TNFRSF14 TPRG1L TRIB3 UBXN1 VIM XBP1 YJU2B ZMAT3 ZNF394 ZNF428 ZNF549 ZZEF1
Column: NIHMS61570-supplement-supp_table_1.xlsx-GSEA_gene_sets-Unnamed_4
Caption: upregulated in CD4+ naïve T cells differentiated in vitro towards TH1 or TH2 types (**Supplementary Table 1**)

Paper: PMC4333215
